Paper: PMC7809789
Gene lists read by software from the paper's tables and supplementary files (Rummagene). Names were converted to human gene symbols, whatever the organism studied; row order is not kept.

Column: EMBJ-40-e105926.nxml--No
Caption: Table **1**  sgRNA sequence for PGT 121 κ KI miceK1K3K4K6K8K11K12K13K14K15K16K18
Genes (7): KRT1, KRT14, KRT15, KRT16, KRT18, KRT3, KRT4
